Paper: PMC12866020
Gene lists read by software from the paper's tables and supplementary files (Rummagene). Names were converted to human gene symbols, whatever the organism studied; row order is not kept.

Column: 13148_2025_Article_2037.nxml-Table_1-Gene; 13148_2025_2037_MOESM1_ESM.xlsx-S_table_2-Unnamed_1; 13148_2025_2037_MOESM1_ESM.xlsx-S-table_4-Unnamed_1
Genes (8): DHX16, JDP2, PFKFB2, PHGDH, SLC7A11, SNX19, TCF3, TXNIP

Column: 13148_2025_Article_2037.nxml-Table_2-Gene; 13148_2025_2037_MOESM1_ESM.xlsx-S-table_3-Unnamed_1; 13148_2025_2037_MOESM1_ESM.xlsx-S-table_5-Unnamed_1
Genes (15): ABCG1, CPT1A, DHX16, FOXK2, ITPR1, JDP2, MIDEAS, PDK4, PFKFB2, PHGDH, SLC7A11, SREBF1, TCF3, TNIK, TXNIP

Column: 13148_2025_2037_MOESM1_ESM.xlsx-S-table_4-Unnamed_3
Genes (19): ABCF1, FLOT1, GNL1, IER3, JDP2, LIX1L, MBD3, MDC1, MEX3D, MRPS18B, NRM, PFKFB2, PHGDH, PPP1R10, PPP1R18, PRR3, TCF3, TUBB, ZNF697

Column: 13148_2025_2037_MOESM1_ESM.xlsx-S-table_5-Unnamed_3
Genes (40): ABCF1, ABCG1, ANKRD34A, CPT1A, FLOT1, GNL1, IER3, IGHMBP2, ITPR1, JDP2, KLF11, LIX1L, MBD3, MDC1, MEX3D, MRPL21, MRPS18B, NARF, NRM, PDK4, PFKFB2, PHGDH, PKD2L1, PNMA1, PPP1R10, PPP1R18, PRR3, RAB40B, RAI1, SCD, SREBF1, TCF3, TESMIN, TFF3, TNIK, TOM1L2, TUBB, TXNIP, UMODL1, ZNF697

Column: 13148_2025_2037_MOESM1_ESM.xlsx-S-table_6-Unnamed_2
Genes (9): ABCG1, BANK1, IER3, LIX1L, NARF, NFIC, PDK4, PPP1R18, SREBF1
